Paper: PMC4011561
Gene lists read by software from the paper's tables and supplementary files (Rummagene). Names were converted to human gene symbols, whatever the organism studied; row order is not kept.

Column: NIHMS165691-supplement-2.xlsx-Table_S1-Unnamed_1
Caption: (GBM) samples previously classified into three molecular signature groups – proneural, proliferative, and mesenchymal (**Supplementary Table 1a–c**)
Genes (132): ACTA2, ACTN1, ADGRF5, ALDH16A1, ANGPT2, ANGPTL4, ANPEP, B4GALT1, BACE2, BCL3, BHLHE40, C1QTNF1, C1R, C1RL, CA12, CAVIN1, CCDC9B, CD151, CD248, CD274, CECR2, CHI3L1, COL4A1, COL4A2, DEF6, DLC1, ECE1, EFEMP2, EFNB2, EHD2, EMP1, EMP3, EPAS1, ESM1, FAM20C, FBN1, FCGR2C, FES, FGFRL1, FGG, FLNA, FLT1, FOSL2, FPR2, GALNT4, GGN, HK3, HOMER3, HRH1, HSD3B7, ICAM1, IFITM2, IFITM3, IL32, ITGA3, ITGA5, ITGA7, JUNB, KLF16, LIF, LPAR1, LRRC32, LZTS1, MAP2K3, METRNL, MMP14, MVP, MYH9, MYL9, MYO1D, NCLN, NECTIN2, NEURL2, NRP1, NRP2, OSBPL3, OSMR, PAPPA, PARP10, PDGFA, PDGFRL, PDLIM4, PDLIM7, PDPN, PELO, PI3, PIEZO1, PLA2G5, PLAU, PLAUR, PLEKHF1, PMEPA1, PML, RAB34, RHOJ, RRAS, RRBP1, RUNX1, RYR3, S100A11, SALL4, SBNO2, SERPINA1, SERPINE1, SERPINH1, SGSH, SHC1, SHROOM3, SLC12A9, SLC16A3, SLC25A37, SLC39A8, SLC67A1, SOCS3, SPOCD1, SPRED3, STEAP3, TAGLN, THADA, THBD, TIMP1, TMT1B, TNC, TNFRSF10D, TPP1, TRABD, TRIM47, TRIM56, TTC38, TWF1, UNC93B1, ZYX

Column: NIHMS165691-supplement-2.xlsx-Table_S1-Unnamed_7
Caption: (GBM) samples previously classified into three molecular signature groups – proneural, proliferative, and mesenchymal (**Supplementary Table 1a–c**)
Genes (230): ABHD6, ABLIM1, ABLIM3, ACSM5, ADAM22, ADCY2, AJAP1, AKR1C1, ALDH5A1, ALDOC, ANKS1B, AP2B1, APOE, ARHGAP22, ARL3, ARPP21, ASB13, ASCL1, ATP6V1G2, ATRNL1, B3GAT1, BCAN, BEND7, BMP2, C1QL1, CALCRL, CALN1, CBX7, CCNK, CMTM5, CNTN1, CNTN3, CRTC1, CRYAB, CSDC2, CSMD3, CYFIP2, DLGAP1, DLL1, DLL3, DNAJC12, DNM3, DOK6, DPP10, DSCAM, DSCAML1, DTX4, DUSP26, EHD3, ELMO1, ENHO, EPB41L2, EPHB1, F2, FAIM2, FAM110B, FAM133A, FAM13C, FBXL15, FBXO2, FERMT1, FGF12, FGF13, FGF14, FLRT1, FRY, FSD1, FSTL5, FUT9, FXYD6, GAB2, GABBR1, GABBR2, GABRA3, GABRB3, GAD1, GALNT13, GGTA1, GLUD1, GLUD2, GNAL, GNAO1, GPR158, GPRC5B, GRIA1, GRIA2, GRIA4, GRID1, GRIK4, HDAC5, HEY2, HIP1R, HLF, HS3ST4, HSPA12A, ID4, IKZF5, IL17D, JPH3, JPH4, KCNB1, KCNN3, KCNQ5, KCTD4, KIF1A, KIF21B, KIF5A, KIZ, KLRC1, KLRC3, KSR2, LGR5, LRRC4, LUZP2, MAF, MAPK8IP2, MAPT, MCF2, MICU3, MMP16, MN1, MPPE1, NALCN, NALF1, NAP1L3, NCAM1, NDRG2, NET1, NEU4, NKAIN4, NOG, NRG3, NRSN1, NTN4, NTRK2, NUMA1, OLIG1, OLIG2, OMG, OPCML, OVOL1, P2RX7, P2RY13, PARD3, PCSK1N, PCSK6, PDE2A, PDK2, PDK4, PHACTR3, PHYHIPL, PIANP, PID1, PKNOX2, PKP4, PLCB1, PLEKHB1, PRKCZ, PSD, PTGDS, RAB11FIP4, RAB6B, RAC3, RAP2A, RASGEF1C, RASL10A, RASSF4, REPS2, RGCC, RGS9, RIMS2, RIPPLY2, RPL13, RPL37, RPL5, RPRM, RTN1, RUNDC3A, SCD, SCG3, SCN3A, SEC31B, SEPTIN4, SERINC5, SEZ6L, SGCG, SGSM1, SH3GL2, SHD, SLC18A2, SLC1A1, SLC1A4, SLC25A21, SLIT1, SLITRK2, SLITRK5, SMAD9, SMOC1, SNAP91, SORBS1, SORCS3, SOX6, SOX8, SPHKAP, SSTR1, SSTR2, STOX1, SUSD5, TAFA5, TAL1, THRA, TIMP4, TMEM100, TMEM121B, TMEM59L, TMLHE, TMOD2, TNKS2, TPCN2, TPM1, TRIM31, TTYH1, USH1C, WDR86, WNT7B, ZC3H12B, ZCCHC24, ZDHHC22, ZNF488, ZNF804A

Column: NIHMS165691-supplement-2.xlsx-Table_S1-Unnamed_11
Caption: (GBM) samples previously classified into three molecular signature groups – proneural, proliferative, and mesenchymal (**Supplementary Table 1a–c**)
Genes (175): ABCA5, ABHD3, ACYP1, ANKEF1, ASPM, ATG12, AURKA, BARD1, BMAL2, BRCA1, BUB1, C17orf75, CACYBP, CCDC138, CCDC34, CCNA2, CCNB1, CCNE2, CDC25C, CDC6, CDCA7, CDK2, CDKN2A, CDKN2C, CENPA, CENPE, CENPF, CENPI, CENPK, CENPL, CENPN, CENPU, CENPW, CEP15, CEP152, CEP19, CFAP91, CFAP96, CHAF1A, CHAF1B, CHEK1, CKS2, CREBZF, DBF4, DEK, DHFR, DLGAP5, DONSON, DRC8, DSN1, DTL, DYNC2I2, E2F1, E2F7, E2F8, ECT2, EIF1AX, EMP2, ERCC6L, EVC2, EXOSC9, EZH2, FANCD2, FANCI, FBXO11, FBXO5, FIRRM, GCLM, GGH, GINS1, GINS2, GJC1, GMPS, HAUS1, HAUS6, HELLS, HJURP, HMGB2, HMMR, IFT25, IFT56, IFT74, IL13RA2, ITGA2, ITGB3BP, KIF14, KIF18A, KIF23, KIF4A, KNTC1, LMNB1, LRIG3, LRR1, LSM5, MAD2L1, MAGOH, MAGOHB, MATCAP2, MCM2, MCM6, MDFIC, MELK, MLF1, MND1, MNS1, MTF2, NASP, NCAPG, NCAPH, NDC80, NEK2, NPHP1, NUCB2, NUF2, NUSAP1, ORC6, PABPC4L, PAIP1, PARPBP, PAWR, PCLAF, PCNA, PDK1, PEG10, PIN4, PLK4, PPIC, PPIG, PRIM2, PRPS2, RAD51, RAD51AP1, RBBP8, RBM24, RECQL, RFC4, RPA3, RRM1, RRM2, SDHAF3, SGO2, SHOX2, SLC25A24, SLF1, SMC2, SMC4, SPC24, SPIN4, STIL, TCF19, TEX9, TIFA, TIMELESS, TMEM106C, TMEM14B, TMEM38B, TMEM79, TMPO, TOM1L1, TOP2A, TRIM36, TRMT6, TTC12, TTK, TYMS, USP1, WDHD1, WEE1, XRCC4, YEATS4, ZC3HAV1L, ZNF367, ZNG1A, ZWILCH, ZWINT

Column: NIHMS165691-supplement-2.xlsx-Table_S2-Unnamed_1
Caption: (GBM) samples previously classified into three molecular signature groups – proneural, proliferative, and mesenchymal (**Supplementary Table 1a–c**)
Genes (910): AATF, ADNP, ADNP2, AEBP1, AFF1, AFF3, AFF4, AHCTF1, AHR, ALX4, AP5Z1, AR, ARFGAP2, ARHGAP35, ARID3A, ARID4A, ARNT, ARNT2, ASCL1, ASCL2, ATF1, ATF2, ATF3, ATF4, ATF5, ATF6, ATF6B, ATF7, ATOH1, BACH1, BACH2, BARX2, BATF, BATF3, BAZ1B, BCL6, BHLHE40, BHLHE41, BLZF1, BMAL1, BMAL2, BNC1, BPTF, BRD8, BRF1, BRPF1, BTAF1, BUD31, CAPN15, CBFA2T2, CBFA2T3, CBFB, CBL, CDX1, CDX2, CDX4, CEBPA, CEBPB, CEBPD, CEBPE, CEBPG, CEBPZ, CELF3, CERS2, CERS4, CERS6, CIITA, CITED1, CITED2, CLOCK, CNBP, CNOT7, CNOT8, CREB1, CREB3, CREB3L1, CREB3L2, CREB5, CREBBP, CREBL2, CREBZF, CREG1, CREM, CRX, CTBP1, CTBP2, CTCF, CTNNB1, CUX1, CUX2, DAXX, DBP, DDIT3, DEK, DENND4A, DLX2, DLX4, DLX5, DLX6, DMTF1, DR1, DRAP1, DUX1, E2F1, E2F2, E2F3, E2F4, E2F5, E2F6, E2F8, E4F1, EDF1, EGR1, EGR2, EGR3, EGR4, ELF1, ELF2, ELF3, ELF4, ELF5, ELK1, ELK3, ELK4, EMX1, EMX2, EN1, EN2, ENO1, EP300, EPAS1, ERCC6, ERF, ERG, ESR1, ESR2, ESRRA, ESRRB, ESRRG, ETS1, ETS2, ETV1, ETV3, ETV4, ETV5, ETV6, ETV7, EVX1, EWSR1, FEV, FEZF2, FLI1, FMNL2, FOS, FOSB, FOSL1, FOSL2, FOXA1, FOXA2, FOXB1, FOXD1, FOXD3, FOXE1, FOXE3, FOXF1, FOXF2, FOXG1, FOXH1, FOXI1, FOXJ1, FOXJ2, FOXJ3, FOXK2, FOXL1, FOXM1, FOXN1, FOXN2, FOXN3, FOXO1, FOXO3, FOXO4, FOXP1, FOXP3, FUBP1, FUBP3, GABPB2, GAS7, GATA1, GATA2, GATA3, GATA4, GATA6, GATAD1, GATAD2A, GBX2, GCFC2, GGNBP2, GLI2, GLI3, GMEB1, GTF2IRD1, HAND1, HAND2, HBP1, HCFC1, HCLS1, HES1, HES2, HESX1, HEY1, HEY2, HEYL, HHEX, HIC1, HIF1A, HIF3A, HINFP, HIRA, HIVEP1, HIVEP2, HIVEP3, HLF, HLTF, HMBOX1, HMG20A, HMG20B, HMGA1, HMGA2, HMGB1, HMGB2, HMX1, HNF1A, HNF1B, HNF4A, HNF4G, HOXA1, HOXA10, HOXA11, HOXA2, HOXA3, HOXA4, HOXA5, HOXA6, HOXA7, HOXA9, HOXB13, HOXB2, HOXB5, HOXB6, HOXB7, HOXB8, HOXB9, HOXC10, HOXC11, HOXC4, HOXC5, HOXC6, HOXD1, HOXD10, HOXD11, HOXD12, HOXD13, HOXD3, HOXD4, HOXD9, HR, HSF1, HSF2, HSF4, IKZF1, IKZF4, IKZF5, ILF2, INSM1, IRF1, IRF2, IRF3, IRF4, IRF5, IRF6, IRF7, IRF8, IRF9, IRX4, IRX5, ISL1, JUN, JUNB, JUND, KAT7, KDM5B, KLF1, KLF10, KLF11, KLF12, KLF13, KLF15, KLF2, KLF3, KLF4, KLF5, KLF6, KLF7, KLF9, KMT2A, KNTC1, KRABD4, L3MBTL1, LBX1, LHX2, LHX3, LHX5, LHX6, LMO1, LMO4, LMX1B, LTN1, LYL1, LZTFL1, LZTR1, LZTS1, MAF, MAFB, MAFF, MAFG, MAFK, MAML3, MAX, MAZ, MBD1, MECOM, MECP2, MEF2A, MEF2B, MEF2C, MEF2D, MEIS1, MEIS2, MEOX1, MEOX2, MGA, MITF, MLLT10, MLX, MLXIP, MLXIPL, MNT, MNX1, MSC, MSL3, MSRB2, MSX1, MSX2, MTA1, MTA2, MTF1, MXD1, MYB, MYBL1, MYBL2, MYC, MYCL, MYCN, MYF6, MYNN, MYOD1, MYOG, MYT1, MYT1L, MZF1, NANOG, NCOR1, NEUROD1, NEUROD2, NEUROG1, NEUROG3, NFAT5, NFATC1, NFATC3, NFATC4, NFE2, NFE2L1, NFE2L2, NFE2L3, NFIB, NFIC, NFIL3, NFIX, NFKB1, NFKB2, NFRKB, NFX1, NFYA, NFYB, NFYC, NHLH1, NHLH2, NKRF, NKX2-2, NKX2-5, NKX2-8, NKX3-1, NKX3-2, NKX6-1, NOAZFP, NOCT, NOTCH2, NPAS2, NPAS3, NPAT, NR0B1, NR0B2, NR1D2, NR1H2, NR1H3, NR1H4, NR1I2, NR1I3, NR2C1, NR2C2, NR2E1, NR2E3, NR2F1, NR2F2, NR2F6, NR3C1, NR3C2, NR4A1, NR4A2, NR4A3, NR5A1, NR5A2, NR6A1, NRF1, NRL, OLIG2, ONECUT1, OVOL1, PATZ1, PAX1, PAX2, PAX3, PAX4, PAX6, PAX7, PAX8, PAX9, PBX1, PBX2, PBX3, PCGF2, PDX1, PEG3, PFDN1, PGR, PHF2, PHOX2A, PHOX2B, PHTF1, PHTF2, PITX1, PITX3, PKNOX1, PKNOX2, PLAG1, PLAGL1, PLAGL2, PML, POU2F1, POU2F2, POU2F3, POU3F1, POU3F2, POU3F3, POU3F4, POU4F1, POU4F2, POU6F1, POU6F2, PPARA, PPARD, PPARG, PRDM1, PRDM16, PRDM2, PREB, PROP1, PRRX1, PRRX2, PTTG1, PURA, RARA, RARB, RARG, RAX, RB1, RBL2, RBPJ, RBPJL, RCAN1, REL, RELA, RELB, RERE, REST, REXO4, RFX1, RFX2, RFX3, RFX5, RFXANK, RFXAP, RLF, RNF114, RNF115, RNF4, RORA, RORB, RORC, RREB1, RUNX1, RUNX1T1, RUNX2, RUNX3, RXRA, RXRB, RXRG, SALL1, SALL2, SATB1, SATB2, SBNO2, SCAND1, SCAPER, SCML1, SCML2, SHOX, SHOX2, SIM2, SIX1, SIX2, SIX3, SIX5, SIX6, SLC26A3, SLC2A4RG, SLC30A9, SMAD1, SMAD2, SMAD3, SMAD4, SMAD5, SMAD6, SMAD7, SMAD9, SMARCA4, SNAI1, SNAI2, SNAPC2, SNAPC4, SNAPC5, SOX1, SOX10, SOX11, SOX12, SOX13, SOX15, SOX17, SOX18, SOX2, SOX21, SOX3, SOX4, SOX5, SOX9, SP1, SP140, SP2, SP3, SP4, SPDEF, SPI1, SPIB, SREBF1, SREBF2, SRF, ST18, STAT1, STAT2, STAT3, STAT4, STAT5A, STAT5B, STAT6, SUPT4H1, SUPT6H, TADA2A, TADA3, TAF1B, TAF5L, TAL1, TARDBP, TBR1, TBX1, TBX10, TBX19, TBX2, TBX21, TBX3, TBX4, TBX5, TBX6, TBXT, TCEAL1, TCF12, TCF15, TCF21, TCF25, TCF3, TCF4, TCF7, TCF7L1, TCF7L2, TCFL5, TEAD1, TEAD3, TEAD4, TEF, TFAM, TFAP2A, TFAP2B, TFAP2C, TFAP4, TFCP2, TFCP2L1, TFDP1, TFDP2, TFDP3, TFE3, TFEB, TFEC, TGIF2, THRA, THRB, TLX1, TLX2, TP53, TP63, TP73, TRERF1, TRIM22, TRIM25, TRIM28, TRIM29, TRPS1, TSC22D1, TSC22D2, TSC22D3, TSC22D4, TULP4, TWIST1, UBN1, UBP1, USF2, VAV1, VAX2, VDR, VENTX, VEZF1, VPS72, VSX1, WT1, XBP1, YBX1, YBX3, YEATS4, YWHAE, YWHAZ, YY1, YY2, ZBTB16, ZBTB17, ZBTB18, ZBTB22, ZBTB25, ZBTB35, ZBTB38, ZBTB43, ZBTB48, ZBTB6, ZBTB7A, ZBTB7B, ZEB1, ZEB2, ZFHX2, ZFHX3, ZFHX4, ZFP36L1, ZFP36L2, ZFP37, ZFP69B, ZFX, ZFY, ZHX2, ZHX3, ZIC1, ZIM2, ZKSCAN1, ZKSCAN3, ZKSCAN4, ZKSCAN5, ZKSCAN7, ZKSCAN8, ZMYM2, ZMYM3, ZMYM4, ZNF10, ZNF107, ZNF112, ZNF117, ZNF12, ZNF124, ZNF132, ZNF133, ZNF134, ZNF135, ZNF136, ZNF14, ZNF140, ZNF141, ZNF142, ZNF143, ZNF146, ZNF148, ZNF154, ZNF155, ZNF16, ZNF160, ZNF174, ZNF175, ZNF177, ZNF180, ZNF184, ZNF185, ZNF189, ZNF195, ZNF197, ZNF20, ZNF200, ZNF202, ZNF205, ZNF207, ZNF211, ZNF212, ZNF215, ZNF217, ZNF219, ZNF22, ZNF221, ZNF222, ZNF223, ZNF224, ZNF225, ZNF226, ZNF227, ZNF230, ZNF232, ZNF235, ZNF236, ZNF239, ZNF24, ZNF248, ZNF250, ZNF253, ZNF26, ZNF263, ZNF264, ZNF266, ZNF267, ZNF268, ZNF273, ZNF274, ZNF277, ZNF281, ZNF282, ZNF286A, ZNF287, ZNF292, ZNF3, ZNF302, ZNF304, ZNF318, ZNF32, ZNF324, ZNF329, ZNF331, ZNF334, ZNF335, ZNF337, ZNF33B, ZNF34, ZNF343, ZNF345, ZNF35, ZNF350, ZNF354A, ZNF358, ZNF365, ZNF384, ZNF385D, ZNF394, ZNF395, ZNF407, ZNF408, ZNF410, ZNF415, ZNF419, ZNF423, ZNF426, ZNF43, ZNF430, ZNF432, ZNF44, ZNF440, ZNF443, ZNF444, ZNF446, ZNF45, ZNF451, ZNF460, ZNF467, ZNF468, ZNF471, ZNF473, ZNF480, ZNF484, ZNF493, ZNF500, ZNF506, ZNF507, ZNF510, ZNF516, ZNF518A, ZNF528, ZNF529, ZNF532, ZNF536, ZNF544, ZNF549, ZNF550, ZNF551, ZNF552, ZNF556, ZNF557, ZNF562, ZNF573, ZNF574, ZNF576, ZNF580, ZNF586, ZNF587, ZNF589, ZNF592, ZNF593, ZNF606, ZNF609, ZNF611, ZNF614, ZNF623, ZNF629, ZNF638, ZNF646, ZNF652, ZNF654, ZNF665, ZNF667, ZNF668, ZNF669, ZNF671, ZNF672, ZNF675, ZNF682, ZNF688, ZNF692, ZNF695, ZNF696, ZNF7, ZNF701, ZNF706, ZNF710, ZNF711, ZNF74, ZNF75D, ZNF79, ZNF8, ZNF81, ZNF83, ZNF84, ZNF85, ZNF91, ZNF93, ZPR1, ZSCAN12, ZSCAN16, ZSCAN18, ZSCAN26, ZSCAN31, ZSCAN32, ZSCAN5A, ZSCAN9

Column: NIHMS165691-supplement-2.xlsx-Table_S3-Unnamed_1
Caption: (GBM) samples previously classified into three molecular signature groups – proneural, proliferative, and mesenchymal (**Supplementary Table 1a–c**)
Genes (53): AEBP1, ATF5, BHLHE40, CEBPB, CEBPD, CERS2, CERS6, CREB3L1, CREB3L2, ELF4, ELK3, ENO1, EPAS1, ERG, ETV5, FOSL1, FOSL2, HMG20A, HSF2, IRF1, IRF3, JUNB, KLF6, LZTS1, MAFF, MECOM, MYCN, NEUROD1, NFIB, NFKB1, NFYB, NKRF, NPAS2, OLIG2, PBX1, RELB, RUNX1, SATB1, SLC30A9, SOX18, SRF, STAT3, TBX2, TEAD3, TFAM, TFDP2, TRIM22, VDR, YBX3, ZBTB18, ZFP36L2, ZNF217, ZNF529

Column: NIHMS165691-supplement-2.xlsx-Table_S3-Unnamed_2
Caption: (GBM) samples previously classified into three molecular signature groups – proneural, proliferative, and mesenchymal (**Supplementary Table 1a–c**)
Genes (49): AHR, ATF4, ATF6, BHLHE40, CREB1, E2F1, EGR1, EGR2, EGR3, EGR4, ELF2, ELK1, ELK4, EP300, ERG, ESR1, ETS1, GABPA, GABPB2, GLI2, HNF4A, KLF12, MTF1, MZF1, NFKB1, NHLH1, NKX2-1, NR2F1, NR2F2, PAX6, PPARA, REST, RREB1, RXRA, SP1, SPI1, SREBF1, SRF, STAT1, STAT3, STAT5A, TAL1, TFAP2A, TFAP2C, TFAP4, TOPORS, USF2, VDR, ZNF148

Column: NIHMS165691-supplement-2.xlsx-Table_S5-Unnamed_1
Caption: (GBM) samples previously classified into three molecular signature groups – proneural, proliferative, and mesenchymal (**Supplementary Table 1a–c**)
Genes (36): BHLHE40, CEBPB, CEBPD, CREBL2, CUX2, E2F1, E2F6, E2F8, ELF4, FOSL1, FOSL2, FOXM1, HLF, HMGB2, KMT2A, KNTC1, LZTS1, MSRB2, MYCN, MYT1L, OLIG2, PHTF2, PKNOX2, PTTG1, RUNX1, SATB1, SCAPER, SMAD4, SNAPC1, STAT3, TCF3, TF, THRA, ZBTB18, ZNF207, ZNF217

Column: NIHMS165691-supplement-2.xlsx-Table_S6-Supplementary_Table_6_Master_Regulators_inferred_by_the_MRA_and_SLR_algorithms_using_the_MGES_signature; NIHMS165691-supplement-2.xlsx-Table_S12-Supplementary_Table_12_MRs_discovered_by_MRA_and_SLR_using_the_TCGA_data_and_TWPS_signature
Caption: (GBM) samples previously classified into three molecular signature groups – proneural, proliferative, and mesenchymal (**Supplementary Table 1a–c**)
Genes (18): BHLHE40, ELF4, ELK3, EPAS1, FOSL1, FOSL2, IRF1, KLF6, LZTS1, MYCN, NFIB, NFYB, RUNX1, SATB1, STAT3, TBX2, TF, ZBTB18

Column: NIHMS165691-supplement-2.xlsx-Table_S11-Unnamed_1
Caption: (GBM) samples previously classified into three molecular signature groups – proneural, proliferative, and mesenchymal (**Supplementary Table 1a–c**)
Genes (853): AACS, ABCA1, ABCA5, ABCB9, ABCC3, ABHD3, ACAA2, ACACA, ACOX2, ACTL6A, ACTN1, ACTR1B, ADAM7, ADAM8, ADM, AGTR1, AK2, AKAP12, ALAS1, ALG8, AMDHD2, ANAPC15, ANGEL2, ANGPT1, ANGPT2, ANGPTL4, ANKLE2, ANXA1, ANXA2, ANXA4, ANXA5, AOPEP, AP1S1, AP2S1, AP3S1, AP4S1, AP5Z1, APIP, APOBEC3B, APOBEC3F, APOE, AQP1, ARB2A, ARF5, ARF6, ARFIP2, ARHGAP29, ARL1, ARL4C, ARL8B, ARPC2, ARPC3, ARPC4, ARPC5, ARSJ, ASB4, ASNS, ASS1, ATF3, ATG12, ATP13A3, ATP2B1, ATP5MC1, ATP5MG, ATP5MJ, ATP5PB, ATP6V1C1, ATP6V1D, ATRAID, AUH, AZGP1, B3GALNT1, B9D1, BAG2, BBOF1, BBS10, BCAP29, BCAT1, BCL2A1, BCL3, BDH1, BHLHE40, BMAL1, BNIP3, BST1, BUD31, C11orf58, C17orf75, C19orf53, C1QBP, C1RL, C6orf62, C7orf25, CA12, CA3, CALR, CAMK1, CAMK2N1, CAPG, CAPZA2, CARMIL1, CARS1, CASP1, CASP3, CASP4, CASP7, CAST, CBR1, CCDC59, CCL2, CCL20, CCL8, CCNB1, CCR4, CCT6A, CD151, CD164, CD1A, CD300A, CD44, CD46, CD47, CD58, CD63, CD83, CD99, CDC5L, CDK10, CDKN3, CDR2, CEBPB, CEMIP2, CFI, CFLAR, CGA, CGRRF1, CHCHD2, CHCHD7, CHI3L1, CHI3L2, CHL1, CHMP2A, CHMP2B, CHN1, CHN2, CHPF, CHPT1, CHRNA2, CHST2, CIAO2B, CLDN10, CLDN15, CLEC5A, CLIC1, CLN5, CNDP2, CNGA3, CNIH1, CNIH4, CNMD, CNNM1, CNOT9, CNR2, COG5, COMMD8, COMMD9, COPB1, COPS2, COPS8, COQ10B, COX17, COX5B, CP, CPD, CPEB1, CPQ, CRCP, CROT, CRP, CRTAP, CRYBA2, CSH1, CSRP1, CSRP2, CTBS, CTNNB1, CTR9, CTSB, CTTN, CUL5, CXCL14, CXCL3, CXCL5, CXCL8, CYBRD1, CYCS, CYP27A1, CYP3A43, CYP3A7, CYP51A1, DALRD3, DARS1, DCTD, DDIT3, DDX47, DERA, DERL2, DHRS7B, DIABLO, DIRAS3, DKK3, DLAT, DLC1, DLG1, DMAC2L, DNAAF1, DNAJB9, DNAJC6, DNPEP, DOHH, DOK3, DRAM1, DRC9, DRG2, DUS4L, DUSP14, DUSP3, DUSP4, DUSP5, DUSP6, DYNC1LI1, DYNLT3, EBAG9, EBNA1BP2, ECHDC2, EFEMP1, EFEMP2, EFHC2, EFNB2, EGLN3, EI24, EIF1, EIF4E2, EIF5, ELOC, ELOVL2, ELOVL6, EMC3, EMP1, EMP3, EN2, EPCIP, EPS8, ERAP1, ESYT1, ETV5, EXOC3, EXT2, EZR, F3, FABP3, FABP7, FAH, FAHD2A, FAM162A, FAM216A, FAM3C, FAS, FBXO17, FBXO9, FGA, FGF5, FKBP11, FKBP1B, FKBP2, FKBP9, FLNC, FLOT1, FN3KRP, FNTA, FTL, FXYD3, FZD7, G0S2, G6PC3, GABRB2, GADD45B, GALNT7, GAP43, GAPDH, GBE1, GCA, GGCX, GGH, GINS4, GIP, GLB1, GLIPR1, GLRA1, GLRX, GLS, GLT8D1, GMPR, GNAT1, GNAT3, GNG12, GNS, GOLT1B, GPN3, GPNMB, GPRASP3, GPX3, GRB10, GRB14, GRPEL1, GRPR, GSDMD, GSTM5, GSTO1, GTF2H1, GTF2H5, GUCA1A, GUK1, HCCS, HEBP1, HEMK1, HES1, HEXB, HFE, HIGD1A, HILPDA, HK2, HK3, HMBS, HMOX1, HOMER1, HOMER3, HOXA1, HOXA2, HOXA5, HOXC10, HOXC4, HOXC6, HOXD10, HOXD11, HPCAL1, HRH1, HRH4, HS2ST1, HSD17B12, HSP90B1, HSPA5, HSPB2, HSPB7, HSPE1, HTR5A, HUS1, IBSP, IDS, IER3IP1, IFI35, IFI44, IFI6, IFRD1, IFRD2, IFT57, IGF2BP3, IGFBP2, IGFBP5, IKBKE, IL1A, IL1RAP, IL1RAPL2, IL1RN, IL6, IL6ST, ILK, IPO7, IRF7, ISG20, ITGA5, ITGA7, ITGB1BP1, ITGB5, ITPR1, KANSL2, KHNYN, KMO, KRAS, KRT10, LACTB2, LAMC1, LAMP2, LAMP3, LAMTOR5, LARP6, LDHA, LDLR, LEF1, LEP, LEPR, LGALS1, LGALS8, LIAS, LIF, LIN7C, LITAF, LMO4, LOX, LRP12, LSM4, LSM5, LTBP1, LYPLA1, LYRM1, LYRM2, LYSET, LZTFL1, MAB21L2, MAFF, MANF, MAOB, MAP3K20, MAP7, MAS1, MASP2, MATCAP2, MAX, MBD4, MC3R, MCFD2, MCL1, MCUB, MDH2, MDK, MEA1, MEOX2, MET, MIA2, MIS12, MLX, MMP12, MMP14, MPC1, MPI, MPL, MPV17, MRPL17, MRPL2, MRPL22, MRPL23, MRPL49, MRPL58, MRPS18A, MS4A2, MSN, MSRB1, MT1E, MT1F, MT1G, MT1M, MT1X, MTARC2, MTCH2, MTERF3, MTHFS, MTRR, MXRA7, MYCBP, MYD88, MYDGF, NAGLU, NDFIP1, NDP, NDUFAF3, NDUFB5, NEDD4L, NEDD9, NEK11, NENF, NIPSNAP2, NIT2, NME5, NMI, NMRK1, NNMT, NOL3, NPAS3, NPY2R, NRAS, NRGN, NRL, NRN1, NSUN5, NTAN1, NUBP2, NUDT15, NUP160, NUP37, NUP58, NUP98, NUPR1, NXPH4, OAS1, OBSL1, ORC5, ORMDL2, OSMR, OSTM1, OXTR, P4HA2, PAM, PAMR1, PAQR3, PARVA, PCBD1, PCDH8, PCDH9, PCGF1, PCK2, PCLAF, PCNP, PCSK5, PDCD10, PDCD6, PDGFA, PDHX, PDIA4, PDK1, PDK3, PDLIM3, PDLIM4, PDPN, PEX16, PEX3, PEX7, PGK1, PHEX, PHLDA2, PHLDB1, PI3, PIGB, PIGG, PIGL, PIGN, PIK3C2A, PIPOX, PIR, PITX1, PKM, PLA2G2A, PLA2G3, PLA2G5, PLAAT3, PLAUR, PLIN2, PLOD2, PLP2, PLS3, PLSCR1, PMM2, PMP22, POLR1D, POLR2A, POLR2C, POLR2G, POLR2H, POLR2L, PON2, POP5, POSTN, POT1, PPFIA4, PPIC, PPL, PPP1R15A, PPP2R1B, PPP3CC, PPP4R3B, PRDX4, PRMT3, PRNP, PRPS2, PRR13, PSMA1, PSMB2, PSMB3, PSMB8, PSMC2, PSMC3IP, PSMC6, PSMD13, PSMD14, PSMD9, PSPH, PSRC1, PTDSS1, PTDSS2, PTPN12, PTPN21, PTPRR, PTRH2, PTS, PTX3, PUS1, PUS7, PVR, RAB32, RAB33B, RARRES2, RASAL1, RBKS, RBP1, RBPMS, RECQL, REEP5, RER1, REXO2, RFK, RFNG, RGN, RGS12, RGS16, RGS3, RHEB, RIC8A, RIMBP2, RINT1, RIOK3, RIOX2, RLIG1, RMDN1, RMND5B, RNASE1, RNF14, RNF7, RNH1, RPA3, RPL14, RPL37A, RPL39L, RPLP2, RRAS, RRAS2, RRP8, RS1, RUBCNL, RWDD3, RXYLT1, RYR3, S100A10, S100A13, S100A14, S100A4, S100A6, SACM1L, SAR1B, SCARB1, SCG2, SCN4A, SDC2, SDC4, SDF2, SDF2L1, SDHD, SDS, SEC24A, SEC24D, SERPINB6, SERPINE1, SH3BGR, SHQ1, SIGLEC7, SIPA1L1, SKIC8, SLC22A5, SLC25A20, SLC25A24, SLC25A32, SLC2A1, SLC2A10, SLC2A3, SLC30A5, SLC31A1, SLC33A1, SLC35A2, SLC35A3, SLC35A5, SLC35E3, SLC35G2, SLC38A6, SLC39A14, SLC3A1, SLC43A3, SLC4A3, SLC4A7, SLC9D1, SLFN12, SMC4, SMIM7, SMPD1, SMS, SMYD2, SNAPC1, SNAPC5, SNRPA1, SNUPN, SNX10, SNX11, SNX2, SNX3, SOD2, SP100, SPA17, SPAG4, SPATA6, SPCS1, SPINK1, SPP1, SPRY1, SPRY2, SQOR, SRPRA, SRPRB, SRPX2, SS18L2, SSBP2, SSH3, SSR3, SSX2IP, ST8SIA5, STEAP3, STK17A, STK3, STOML1, SUB1, SUN1, SWAP70, SYNJ2, SYPL1, TAAR5, TAF10, TAF1B, TAF9, TAGLN2, TANK, TAPBPL, TAX1BP3, TBC1D15, TBCA, TBCE, TBL2, TCTA, TDRD12, TEFM, TFAP2C, TFPI, TFRC, TGFBI, THOC7, TIAM2, TIMM10, TIMM10B, TIMM44, TIMM8B, TIMP1, TIPARP, TM2D1, TM9SF1, TMA7, TMBIM1, TMBIM4, TMED7, TMED9, TMEM106C, TMEM14A, TMEM158, TMEM168, TMEM267, TMEM38B, TMEM41B, TMEM9B, TNFAIP6, TNFRSF11B, TNFRSF12A, TNFRSF1A, TNPO1, TOB1, TOM1L1, TPD52L1, TPGS2, TPI1, TPST1, TRAM1, TRAPPC4, TRIAP1, TRIB3, TRIM36, TRIM5, TRIP4, TRIP6, TRNAU1AP, TSC22D2, TSPAN13, TSPAN4, TTC27, TUBB2A, TUFT1, TUSC2, TVP23B, TXN, UBA3, UBB, UBE2N, UBE2NL, UCHL3, UEVLD, UFM1, UGCG, UNC50, UPP1, UQCRQ, USE1, USP33, UTP25, UTP6, VAMP4, VAMP5, VAV3, VLDLR, VWA5A, WASHC3, WEE1, WHR1, WNT11, WSB2, WTAP, WWTR1, XKR8, XPOT, YAP1, YBX3, YIPF2, YIPF4, YKT6, ZCCHC10, ZFYVE21, ZNF143, ZNF226, ZNF415, ZNF443, ZNF552, ZNF593
